Paper: PMC8445922
Source: Rummagene, which extracts columns of genes from supplementary tables. Genes are given as human symbols even where the study used another organism, and not in the table's order.

Column: 41598_2021_97969_MOESM4_ESM.xlsx-ExoCarta-ExoCarta_Top_100_accessed_07_04_20
Caption: Supplementary Table S2
Genes (100): A2M, ACLY, ACTB, ACTG1, ACTN4, AHCY, ALB, ALDOA, ANXA1, ANXA11, ANXA2, ANXA4, ANXA5, ANXA6, ARF1, ATP1A1, BSG, CCT2, CCT3, CCT5, CD63, CD81, CD9, CDC42, CFL1, CLIC1, CLTC, EEF1A1, EEF2, EHD4, ENO1, EZR, FASN, FLNA, FLOT1, GAPDH, GDI2, GNAI2, GNAS, GNB1, GNB2, H4C1, H4C14, H4C2, HSP90AA1, HSP90AB1, HSPA1A, HSPA5, HSPA8, ITGA6, ITGB1, KPNB1, LAMP2, LDHA, LDHB, LGALS3BP, MFGE8, MSN, MVP, MYH9, PDCD6IP, PFN1, PGK1, PKM, PPIA, PRDX1, PRDX2, PTGFRN, RAB14, RAB1A, RAB5A, RAB5B, RAB5C, RAB7A, RAB8A, RAC1, RAN, RAP1B, RHOA, SDCBP, SLC16A1, SLC3A2, STOM, TCP1, TFRC, THBS1, TKT, TPI1, TSG101, TUBA1A, TUBA1B, TUBA1C, UBA1, VCP, YWHAB, YWHAE, YWHAG, YWHAH, YWHAQ, YWHAZ

Column: 41598_2021_97969_MOESM4_ESM.xlsx-Vesiclepedia-Vesiclepedia_Top_100_accessed_07_04_20
Caption: Supplementary Table S2
Genes (100): A2M, ACLY, ACTB, ACTN1, ACTN4, AHCY, ALB, ALDOA, ANXA1, ANXA11, ANXA2, ANXA5, ANXA6, ANXA7, ATP1A1, BSG, C3, CAP1, CCT2, CCT3, CCT4, CCT6A, CCT8, CD63, CD81, CD9, CDC42, CFL1, CLIC1, CLTC, EEF1A1, EEF2, EIF4A1, ENO1, EZR, FASN, FLNA, FLOT1, FN1, GAPDH, GDI2, GNAI2, GNAS, GNB1, GNB2, GPI, GSN, H4C1, H4C11, H4C12, H4C16, H4C2, H4C4, H4C6, H4C8, H4C9, HSP90AA1, HSP90AB1, HSPA5, HSPA8, IQGAP1, ITGB1, KPNB1, KRT1, KRT10, LDHA, LDHB, LGALS3BP, MSN, MYH9, PDCD6IP, PFN1, PGK1, PKM, PPIA, PRDX1, PRDX2, RAB10, RAB5C, RAB7A, RAC1, RALA, RAN, RAP1B, RHOA, SDCBP, SLC3A2, TCP1, TFRC, TLN1, TPI1, TSG101, TUBB4B, UBA1, VCP, YWHAB, YWHAE, YWHAG, YWHAQ, YWHAZ

Column: 41598_2021_97969_MOESM3_ESM.txt--Gene_names
Caption: Supplementary Table S1
Genes (1067): A1BG, A2M, A2ML1, ABCB6, ABI1, ABI3BP, ACADM, ACADVL, ACAN, ACLY, ACO2, ACTB, ACTBL2, ACTG1, ACTN1, ACTN4, ACTR1A, ACTR1B, ACTR2, ACTR3, ADAM10, ADAMTS13, ADAMTSL4, ADD1, ADIPOQ, AFDN, AFM, AGT, AHCY, AHNAK, AHNAK2, AHSG, AIFM1, AK1, AK2, ALAD, ALB, ALDH2, ALDOA, ALDOC, ALOX12, ALOX12B, AMBP, ANGPTL3, ANK1, ANPEP, ANXA1, ANXA11, ANXA3, ANXA4, ANXA5, ANXA6, ANXA7, AP1S1, APCS, APEH, APLF, APMAP, APOA1, APOA2, APOA4, APOA5, APOB, APOC1, APOC2, APOC3, APOC4, APOD, APOE, APOF, APOH, APOL1, APOM, AQP1, ARF6, ARG1, ARHGAP1, ARHGDIA, ARHGDIB, ARHGEF18, ARL6IP5, ARPC1A, ARPC1B, ARPC2, ARPC4, ARPC5, ASPRV1, ATL3, ATP2A2, ATP2A3, ATP2B4, ATP2C1, ATP5F1A, ATP5F1B, ATP5F1C, ATP5F1D, ATP5MK, ATP5PO, ATP6V0A1, ATP6V0C, ATP6V0D1, ATP6V1A, ATP8A1, ATRN, AZGP1, B2M, BAIAP2, BASP1, BCAM, BIN2, BLMH, BLVRA, BLVRB, BMP1, BPI, BPIFA1, BPIFB1, BSG, C16orf54, C1QA, C1QB, C1QC, C1R, C1S, C2, C3, C4A, C4B, C4BPA, C4BPB, C5, C6, C7, C8A, C8B, C8G, C9, CA1, CA2, CA4, CALML3, CALML5, CALR, CAND1, CANX, CAP1, CAPN1, CAPZA1, CAPZA2, CAPZB, CARS1, CASP14, CAT, CAVIN2, CBR1, CCDC47, CCN5, CCT2, CCT3, CCT4, CCT5, CCT6A, CCT7, CCT8, CD109, CD14, CD151, CD226, CD34, CD36, CD44, CD47, CD55, CD59, CD5L, CD81, CD84, CD9, CDC37, CDC42, CDH1, CDS2, CDSN, CEACAM6, CEACAM8, CEP290, CETP, CFB, CFD, CFH, CFHR1, CFHR2, CFHR4, CFHR5, CFI, CFL1, CFP, CHAD, CHMP4B, CHMP6, CISD2, CKAP4, CKB, CKMT1A, CLDN5, CLEC3B, CLIC1, CLIC4, CLIC5, CLIP1, CLPTM1, CLTC, CLU, CMTM5, CMTM6, CNDP1, CNDP2, CNN2, CNP, COL18A1, COL26A1, COL6A1, COL6A3, COLEC11, COPA, COPB2, COPS4, CORO1A, CORO1C, COTL1, COX4I1, COX5A, COX6B1, CP, CPB2, CPN1, CPN2, CPNE3, CPOX, CPT1A, CR1, CRABP2, CRIP2, CRKL, CRNN, CROCC, CRP, CS, CST3, CSTA, CSTB, CTNNA1, CTNNBIP1, CTSA, CTSD, CTSG, CTTN, CUL3, CYB5A, CYB5B, CYB5R1, CYB5R3, CYBA, CYBB, CYCS, CYFIP1, DARS1, DBI, DBN1, DBNL, DCD, DCTN1, DCTN2, DDOST, DERA, DHX9, DIAPH1, DLD, DLST, DMD, DMKN, DNAH5, DNAJA2, DNAJB1, DNAJB11, DNAJB9, DNM1L, DNM2, DNMT1, DPP4, DPYSL2, DSC1, DSC2, DSC3, DSG1, DSP, DSTN, DYNC1H1, ECH1, ECHS1, ECM1, EEA1, EEF1B2, EEF1D, EEF1G, EEF2, EFEMP1, EFEMP2, EHD1, EHD3, EHD4, EIF2S1, EIF2S2, EIF3L, EIF4A1, EIF4A3, EIF4E, EIF4G1, ELAC2, EMILIN1, ENDOD1, ENO1, EPB41, EPB41L2, EPB41L3, EPB42, EPPK1, EPRS1, EPS8, ERBIN, ERMAP, ERP29, ERP44, ESAM, ETF1, EVI2B, EVPL, EZR, F10, F11, F11R, F12, F13A1, F13B, F2, F5, F7, F8, F9, FABP4, FABP5, FASN, FBLN1, FBLN2, FBLN5, FCGBP, FCGR2A, FCHSD1, FCMR, FCN2, FCN3, FERMT3, FETUB, FGA, FGB, FGG, FGL1, FH, FHL1, FHOD1, FKBP1A, FKBP4, FLG, FLG2, FLNA, FLNB, FLOT1, FLOT2, FN1, FPR1, FSBP, FSCN1, FTL, FYB1, G6PD, GABARAPL2, GADD45A, GANAB, GAPDH, GBP1, GC, GCA, GDI1, GDI2, GGCT, GHRL, GLIPR2, GLS, GLUL, GMFG, GNA13, GNAI2, GNAI3, GNAQ, GNAS, GNAZ, GNB1, GNB2, GNB4, GOT2, GP1BA, GP1BB, GP5, GP9, GPD2, GPI, GPLD1, GPRC5C, GPX1, GPX3, GRB2, GSDMA, GSN, GSR, GSTK1, GSTO1, GSTP1, GYG1, GYPA, GYPC, H1-0, H1-4, H1-5, H4C1, HABP2, HADH, HADHA, HADHB, HAL, HARS1, HBA1, HBB, HBD, HCLS1, HEG1, HGFAC, HIGD1A, HK1, HLA-A, HLA-B, HLA-C, HLA-DPA1, HLA-DRA, HLA-DRB1, HLA-G, HM13, HMOX1, HNRNPA2B1, HNRNPA3, HNRNPC, HNRNPK, HNRNPL, HNRNPM, HNRNPU, HP, HPR, HPX, HRG, HRNR, HSD17B10, HSD17B12, HSD17B4, HSP90AA1, HSP90AB1, HSP90B1, HSPA4, HSPA5, HSPA8, HSPA9, HSPB1, HSPD1, HSPE1, HSPG2, HTR4, HUWE1, HYDIN, HYOU1, ICAM1, ICAM2, IDE, IDH1, IDH2, IFITM2, IGF2, IGFALS, IGFBP2, IGLL1, IL1RN, IL36G, IL36RN, ILK, IMMT, INF2, INHBE, IPO7, IQGAP1, IQGAP2, ITGA2, ITGA2B, ITGA5, ITGA6, ITGAM, ITGB1, ITGB2, ITGB3, ITIH1, ITIH2, ITIH3, ITIH4, ITLN1, ITLN2, IVL, JAM3, JCHAIN, JUP, KARS1, KHSRP, KLHL17, KLK10, KLK5, KLK7, KLK9, KLKB1, KNG1, KPRP, KRT1, KRT10, KRT13, KRT14, KRT15, KRT16, KRT17, KRT19, KRT2, KRT23, KRT31, KRT34, KRT36, KRT4, KRT5, KRT6A, KRT6C, KRT72, KRT77, KRT78, KRT80, KRT84, KRT85, KRT9, LAD1, LAMP1, LAP3, LBP, LCAT, LCE3E, LCN2, LCP1, LDHA, LDHB, LDLR, LEP, LGALS1, LGALS3, LGALS3BP, LGALS7, LGALSL, LHFPL2, LIMS1, LMAN2, LMNA, LPA, LPL, LRBA, LRG1, LRRC59, LSP1, LTA4H, LTB4R, LTBP1, LTF, LUM, LY6D, LY6G6F, LYN, LYZ, MACF1, MAOB, MARCKS, MARCKSL1, MASP1, MASP2, MBL2, MDH1, MDH2, ME2, MFGE8, MGAT1, MGLL, MGP, MGST3, MIF, MLEC, MLNR, MME, MMP9, MMRN1, MPO, MPP1, MRPL3, MS4A1, MSLN, MSN, MST1, MT-ATP6, MT-CO2, MTHFD1, MTPN, MVP, MYADM, MYH14, MYH9, MYL6, MYL9, MYLK, MYO1G, MYO6, MYOM1, NACA, NAGK, NAMPT, NAP1L1, NAPA, NARS1, NCAM1, NCCRP1, NCF2, NCKAP1L, NCOR1, NEXN, NHERF1, NHERF2, NID1, NNT, NPM1, NPTN, NRP1, NSFL1C, NT5C3A, NUCLEOLIN, OIT3, OLFM4, ORM1, ORM2, P4HB, PA2G4, PAFAH1B1, PAICS, PAPLN, PARK7, PARVB, PCBP1, PCBP2, PCYOX1, PDCD10, PDCD6, PDCD6IP, PDE5A, PDHA1, PDHB, PDIA3, PDIA4, PDIA6, PDLIM1, PEAR1, PEBP1, PECAM1, PF4, PF4V1, PFKP, PFN1, PGAM1, PGD, PGK1, PGLYRP2, PGM1, PGRMC1, PGRMC2, PHB1, PHB2, PHGDH, PHTF1, PI3, PIGR, PIP, PIP4K2A, PKM, PKP1, PKP3, PLA2G4B, PLA2G4D, PLA2G4E, PLA2G7, PLBD1, PLEC, PLEK, PLEKHO2, PLG, PLIN3, PLS3, PLTP, PLXNB2, PNKD, PNP, POF1B, PON1, PON2, POR, PPA1, PPBP, PPIA, PPIB, PPIF, PPL, PRDX1, PRDX2, PRDX3, PRDX5, PRDX6, PRG4, PRKAR1A, PRKCB, PRKCSH, PROC, PROS1, PRTN3, PSMA1, PSMA3, PSMA5, PSMA6, PSMB1, PSMC1, PSMC3, PSMC5, PSMD12, PSMD13, PSMD14, PSME1, PSME2, PSME4, PTGDS, PTGS1, PTMA, PTPN6, PTPRB, PTPRC, PTPRJ, PYCARD, PYGB, PYGL, PZP, QSOX1, RAB10, RAB14, RAB18, RAB1B, RAB25, RAB27B, RAB2A, RAB32, RAB3D, RAB5C, RAB6A, RAB7A, RAC2, RACK1, RALA, RALB, RAN, RAP1A, RAP1B, RAP2B, RASA2, RASA3, RASGRP2, RBP4, RDH11, RELN, RER1, RFTN1, RGS10, RHAG, RHOA, RHOG, RNASE3, RNH1, ROCK2, RP2, RPL10, RPL10A, RPL11, RPL12, RPL13, RPL15, RPL17, RPL18, RPL19, RPL21, RPL22, RPL23, RPL23A, RPL24, RPL27, RPL27A, RPL29, RPL30, RPL36, RPL37A, RPL4, RPL5, RPL7, RPL7A, RPL8, RPLP2, RPN1, RPN2, RPS12, RPS13, RPS14, RPS15A, RPS16, RPS18, RPS19, RPS2, RPS20, RPS21, RPS25, RPS3, RPS4X, RPS6, RPS8, RPS9, RPSA, RRAS, RRBP1, RSU1, RTN3, RTN4, RWDD2A, S100A14, S100A7, S100A7A, S100A8, S100A9, SAA1, SAA2, SAA4, SACK1H, SACM1L, SBSN, SDCBP, SDHA, SEC11A, SEC14L3, SEC22B, SELENOP, SELL, SELP, SERPINA1, SERPINA10, SERPINA3, SERPINA4, SERPINA5, SERPINA6, SERPINA7, SERPINB1, SERPINB10, SERPINB12, SERPINB2, SERPINB3, SERPINB4, SERPINB5, SERPINB6, SERPINB9, SERPINC1, SERPIND1, SERPINF1, SERPINF2, SERPING1, SF3B2, SFN, SH3BGRL3, SHBG, SHOC2, SKAP2, SKP1, SLC16A1, SLC25A3, SLC25A5, SLC2A1, SLC30A1, SLC3A2, SLC44A1, SLC44A2, SLC4A1, SLC5A1, SLC7A5, SLC9A9, SMIM1, SMIM5, SNAP23, SNCA, SND1, SOD1, SOD2, SPARC, SPATA13, SPCS2, SPCS3, SPN, SPP2, SPRR1B, SPTA1, SPTAN1, SPTB, SPTBN1, SPTBN2, SQOR, SRC, SRSF2, SSBP1, SSC5D, SSR4, ST8SIA4, STAM, STAT1, STAT3, STEAP3, STIM1, STIP1, STOM, STX11, STX4, STX7, STXBP2, STXBP3, SUB1, SULT2B1, SVEP1, SYCP1, SYK, TAGLN2, TALDO1, TAOK3, TBCCD1, TBXAS1, TCF12, TCP1, TF, TFG, TFPI, TFRC, TGFB1, TGFBI, TGM1, TGM2, TGM3, THBS1, TKT, TLE3, TLN1, TMBIM1, TMED10, TMED9, TMEM165, TMEM198, TMEM40, TMEM63A, TMOD3, TMSB4X, TMT1A, TMX1, TPD52L2, TPI1, TPM1, TPM2, TPM3, TPM4, TPP2, TPT1, TREML1, TREX2, TRIM29, TSKU, TSPAN32, TSPAN7, TSPAN9, TST, TTN, TTR, TUBA1C, TUBA4A, TUBA8, TUBAL3, TUBB, TUBB1, TUBB3, TUFM, TWF1, TWF2, TXN, TXNL1, TYMP, TYROBP, UBA1, UBASH3B, UBR4, UBXN1, UGGT1, UGP2, UNC13D, UQCRB, UQCRC1, UQCRC2, UQCRFS1, USP14, USP5, VARS1, VASP, VAT1, VCL, VCP, VDAC1, VDAC2, VDAC3, VIM, VNN2, VPS26A, VPS35, VTN, VWF, WARS1, WASF2, WDR1, XPO1, XRCC5, XRCC6, YARS1, YBX1, YBX3, YWHAB, YWHAE, YWHAG, YWHAH, YWHAQ, YWHAZ, ZNF185, ZYX

Column: 41598_2021_97969_MOESM5_ESM.txt--Unnamed_0
Caption: Supplementary Table S3
Genes (89): A1BG, A2M, ACTR3, AFM, AHNAK, AMBP, APOA4, APOC4, APOF, APOM, ARF1, ATP1A1, BSG, C1R, C4A, C4B, C4BPB, C5, C8G, CALR, CAP1, CDSN, CFH, CFHR2, CFHR5, CFI, CLTC, CPN2, DSC1, EFEMP1, EHD1, F13A1, F13B, F2, F9, FBLN1, FCN2, FCN3, FHOD1, FTL, GPX3, GYPA, HBB, HBD, HPR, HPX, HRG, HYDIN, IGFALS, ILK, ITIH1, ITIH2, ITIH4, ITLN1, KLKB1, LTF, LUM, MASP2, MSN, ORM1, ORM2, PF4, PFN1, PIGR, PKM, PLG, PROS1, PSMA7, PSME1, RBP4, RTN4, SAA1, SAA4, SACM1L, SERPINA1, SERPINA3, SERPINA4, SERPINC1, SERPIND1, SERPING1, SLC2A3, SPP2, STXBP2, TAGLN2, TTR, UBA52, VCL, VTN, YWHAB

Column: 41598_2021_Article_97969.nxml--Unnamed_1
Caption: the AD group, and 19 of these being statistically significant after FDR correction (Table **2**)  Significantly expressed proteins comparing AD patients with healthy controls. *Permutation-based FDR in Perseus indicated a very low q-value approximated to 0. Benjamini–Hochberg indicated a q-value of 0.0006. The reported q-value is estimated to be below 0.0006Gene nameORM2IGKV3D-11ITIH1A1BGHBDAPOMSERPING1AMBPSERPIND1SERPINC1ATP1A1; ATP1A3PFN1PLGCAP1IGHG3CFHR5ORM1HPXPF4IGHG2ACTR2F13A1HPRSPTA1SERPINA3F8TTRHRGAPOA4AFMAPOC4KNG1CPWDR1VDAC3CFICATC5CFHIGKV4-1UBA52; RPS27A; UBB; UBCF13BIGLC3; IGLC2MSNC4BCYB5R3FGBITLN1SERPINA4C8BCRPACTR3FHOD1HBA1SERPINB1FGGIGHV3-64DLGALS7IGHV3-21LTBP1FABP5ITIH3PTPRC
Genes (54): A1BG, ACTR2, ACTR3, AFM, AMBP, APOA4, APOC4, APOM, C4B, C5, C8B, CAP1, CAT, CFH, CFHR5, CFI, CP, CRP, CYB5R3, F13A1, F13B, F8, FABP5, FGB, FGG, FHOD1, HBA1, HBD, HPR, HPX, HRG, ITIH1, ITIH3, ITLN1, KNG1, LGALS7, LTBP1, MSN, ORM1, ORM2, PF4, PFN1, PLG, PTPRC, SERPINA3, SERPINA4, SERPINB1, SERPINC1, SERPIND1, SERPING1, SPTA1, TTR, VDAC3, WDR1
